Source: Rummagene, which extracts columns of genes from supplementary tables. Genes are given as human symbols even where the study used another organism, and not in the table's order.

Genes (43): PODNL1 MPZL1 IFIT5 HSD17B10 DMRT1 B4GALT7 IMPACT RGS3 INS HIBCH FAM133A LRRC75B NANOS1 PPAT MAPRE1 FAM114A2 CCNG1 ATPSCKMT LSS PHF11 GPR68 CDNF OSBPL9 ANKRD55 KLHL41 CDC25A CYB5R1 OLFM2 HSPA13 CFAP47 PIPOX CD55 CALY PFDN4 GFPT1 ZFHX3 BHMT2 STMP1 PGAM2 RMDN1 MMEL1 NINL REC8
Column: 43587_2024_626_MOESM1_ESM.pdf-6-LC_mOFC

Genes (43): CRACD CDS2 RAB9B COPB2 ITGA4 TIMCC GATA6 CLCN3 CISD2 CALCA PPP1R36 OPA1 IGFBPL1 KLHDC8A HUWE1 RFK CHAC2 C12orf60 RHBDD3 KCNE5 MAB21L3 CHAT RGS2 BPNT2 MAP1B RAB3GAP2 HSPA4 NDUFAF2 GCAT CARMIL3 PODXL2 CHGB KIF21A CHORDC1 LIAS LARP1 DAP3 APOL6 EXOC1 ATL1 PRKACA ATP1B1 PRLHR
Column: 43587_2024_626_MOESM1_ESM.pdf-6-LC_hippocampus

Genes (45): DNAAF9 POM121C CHRFAM7A PTDSS1 PFN4 ERP29 LPIN1 RAB30 NEK7 FXR1 BRCC3 GTF2H3 AKR1C1 DRD2 KANSL1L INTS4 CDV3 PAFAH2 PTGES3 C1QL4 KCTD20 CPAMD8 RNF152 CDC42 EEF1E1 KRTAP20-1 OR6C76 GRB10 PHACTR2 AP3M1 GPN1 CKAP4 GBE1 L1TD1 RBMS1 MRPS33 HSPB1 ACLY CEP70 CCDC127 FGF1 KCTD10 GRN PCYOX1L KANK4
Column: 43587_2024_626_MOESM1_ESM.pdf-6-LC_insula

Genes (44): CYP51A1 POMC SMG8 MAGT1 CMTR2 PDE11A CDC16 EPDR1 C10orf88 PIGP GOLPH3L BAG3 CNOT11 MRPL13 IP6K2 GJB7 P4HA1 CDIN1 AKIRIN1 EPS8 LHX9 PDCD5 INSIG1 PIH1D2 MMUT GALNT13 FARSB PELI2 FXN CSNK1G3 TMEM267 CAPZA1 MAMLD1 GDF11 OR6C65 ENTREP1 ABHD3 MGAT2 CBLB AK3 CD164 IRX3 GNAI3 DAAM1
Column: 43587_2024_626_MOESM1_ESM.pdf-6-LC_amygdala

Genes (40): UBR1 IRS4 ECEL1 ARSD GDPD2 GALR2 PFDN2 C16orf82 AK7 SULF1 GSTP1 BCL7C SGSM1 NXNL2 CFAP20DC RPH3AL CELF6 HSP90AB1 TRMT112 SPRYD4 EBPL POFUT2 ME2 PTS SCEL DPYSL3 ACOT12 SMAD9 KLHDC10 CDHR1 GCNT2 ZMYND12 AVEN CALCR EPHX2 CALB2 CCR7 HSD17B7 YKT6 SRPX
Column: 43587_2024_626_MOESM1_ESM.pdf-6-LC_rACC

Genes (11): TPST1 STT3A SGMS2 SLC9A7 SHOX2 STK32A ZNF568 WRN VWA5A SYT9 SLC41A2
Column: 43587_2024_626_MOESM1_ESM.pdf-7-RIT1

Genes (14): TTC1 TMEM182 RSPO4 SLC46A1 WNT11 SMARCA1 RNF128 TPH2 WARS1 TRIM61 SCOC TEX15 ZNF676 VEPH1
Column: 43587_2024_626_MOESM1_ESM.pdf-7-RHEB

Genes (9): SPOCK3 STEAP3 TCEAL7 TP53I3 SERPINB8 ZNF558 TMEM63C SLC16A3 SCN7A
Column: 43587_2024_626_MOESM1_ESM.pdf-7-S100A10

Genes (30): TMEM38B RAP1B STC1 ZMPSTE24 RAB21 XPO4 STX17 WDR48 PRDX6 FAABTP CLTRN ZC3HAV1 TMEM167A TMEM170A RHOQ RAB10 SLC25A46 RAB3B ZNF10 THAP9 VBP1 ZNF569 UPRT TRAM1 SHC1 WWTR1 RAN RPAP3 TMEM97 PTGFR
Column: 43587_2024_626_MOESM1_ESM.pdf-7-POMP

Genes (10): DRD2 INSIG1 GPR68 CDC42 HSP90AB1 CYP51A1 INS RAN PDCD5 PRKACA
Column: 43587_2024_626_MOESM1_ESM.pdf-8-Unnamed_0

Paper: PMC11108787
